Paper: PMC2997503
Gene lists read by software from the paper's tables and supplementary files (Rummagene). Names were converted to human gene symbols, whatever the organism studied; row order is not kept.

Column: IJPE2010-740629.nxml--Puberty_at_op
Caption: The baseline characteristics of individual subjects are detailed in **Table 2**  Clinical data for individual patientsB2B3B4G5G3G4NDG1
Genes (6): C6orf47 PLEKHM1 PRB3 NDP BAG6 GPANK1
